Gene lists read by software from the paper's tables and supplementary files (Rummagene). Names were converted to human gene symbols, whatever the organism studied; row order is not kept.

Genes (17): FAU, HTR1E, RPS13, RPS15, RPS16, RPS17, RPS18, RPS19, RPS20, RPS21, RPS23, RPS24, RPS25, RPS26, RPS27, RPS28, RPS29
Column: kjfm-24-0115-Supplementary-1.pdf-91-S7

Paper: PMC11824420
